Gene lists read by software from the paper's tables and supplementary files (Rummagene). Names were converted to human gene symbols, whatever the organism studied; row order is not kept.

Genes (1859): SNRPG, PDE7A, TSG101, PPP1R2, SNX5, SERTAD2, HNRNPD, DNAJC13, RBM7, FANCM, RALY, FASTKD3, NLRP3, GGNBP2, AGPAT5, CLN6, RBM23, SCFD1, ACOT13, RPL4, SKIC3, MBP, ZBTB26, C12orf75, INTS5, AFG3L2, MAGI3, DEPDC4, PRPF4, ITGB1BP1, JARID2, PLXDC2, SNX13, MAML1, CHCHD7, LIG3, SF3B1, RIOK1, G3BP1, OARD1, BRD8, ARHGAP21, ZNF804A, FOXK2, LRCH1, METTL4, ZFR, HSP90B1, BAZ1A, SOX7, MRPL1, SUCLG1, GCNT1, PSMA3, FH, CAGE1, ZNF394, ZBTB37, ZNF420, PDCD5, KHDC1, PTPN2, CDK13, RRM1, CDK19, RPL29, LPIN2, ABHD12, C5orf24, NSUN3, METTL15, RNF113A, TMX1, CXXC5, ERAP1, TUBA1C, NEK9, CENPQ, SNX2, IVNS1ABP, PGBD4, FHL1, LATS1, FASTKD1, LSM6, CHMP5, RAB3GAP1, TASP1, PEX3, WDR4, STOML2, SEPHS1, GNAI3, PDE12, TRHDE, RPP38, CCNT2, ASXL1, LCP1, RAB14, EMSY, MCCC1, LPIN1, HMGN1, RSRP1, MTIF3, LRRC40, VDAC2, BMF, APP, NCSTN, SPTAN1, GUF1, GMPS, CORO1C, SNX14, FBH1, TBCA, MIER1, ZFC3H1, ARL5A, NACA, PSD3, ZFP36L1, CAT, ABCC1, RPN1, RPL24, MORC3, KANSL1L, PYCR2, UQCRH, TBC1D8, PNISR, KIF2A, MON2, RPL37A, EEF1AKMT1, RALGAPA1, CBFB, TDP2, PTP4A1, CUL4B, ACSL3, ILF3, MTR, SLC39A10, EXOC6, PPIG, SMARCA4, SLC9B2, RPS3A, RPL38, SLC39A9, ITPRID2, PRIM2, SMC6, CAB39, MGA, TM7SF3, C2orf69, PYGB, B3GNT2, MDM2, PLPBP, C12orf60, UBA5, LRRK1, USF1, HDGFL3, LYRM2, BAZ1B, SNRPA, ANKRD12, FBXO42, FKBP3, TUBD1, REEP5, SIRT1, TBCCD1, JMJD6, MITD1, DBR1, MAP3K1, IRAG2, CASP4, ZNF638, RBM17, NR2C2, LRRC8B, CD164, GLMN, HMMR, SPTSSA, MGAT2, CCT5, PANK2, ATAD2B, FAM43A, TBC1D15, PRPF39, MYLIP, TLNRD1, ZBTB41, PIGF, ST3GAL1, SLC25A32, CRCP, SLC4A1AP, NF2, SUMO2, PKIB, GALK2, UGT3A2, DNAJC7, RIF1, EEF1B2, KLF7, H2AZ1, PBRM1, RPF1, SUPT4H1, PGAM5, WBP11, SOCS6, SLMAP, HELZ, THAP2, ZSWIM6, ZNF410, ZZZ3, ADPRM, SNU13, SERINC1, BID, OTUD1, YY1, THAP6, SLC39A1, C18orf54, USP37, NDUFA1, ZBED4, RASSF2, MKI67, DDX17, E2F7, CHERP, N4BP2L2, CREB1, IQGAP1, ABCB10, MANEA, C8orf76, GEN1, MRE11, NSUN6, DIDO1, TBC1D23, POLR2A, TIMMDC1, RPF2, SLC7A1, FAM227B, KMT2C, PSME4, RWDD2B, CEBPG, ADSS2, DHFR, FAM76B, HNRNPUL2, GPX1, STMP1, ORC1, HOOK3, WASF1, RPS27, PRPF38B, TRMT61B, TGIF1, TTI2, SNRPC, PEX13, TRAPPC6B, SAV1, RBM15, DENND5A, ZNF766, ZNF614, TMA16, STARD7, STAT5B, TMED7-TICAM2, ANKRD16, POLR1B, IBTK, MTRR, HARS1, UGGT1, NME6, RAB10, ME2, UBP1, SRGN, PEX6, HAPSTR1, MELK, C21orf58, ILF2, AKAP1, RTTN, COPB2, ZFAND6, MDH1, ARGLU1, MFSD11, METTL23, HMGCR, MYL12B, TSLIG3A, KPNA4, SLC39A6, TMEM165, WSB1, HAUS3, PAX6, DDX6, CCNG1, ZNF22, RYBP, MRPL30, RPL5, CCDC47, ATF2, HOMER1, PEBP1, EDEM3, USP43, ADNP, CCDC18, TOP1, TIAM1, RARS2, TDRD3, ATAD2, STK26, MASTL, ARL15, RBM33, HNRNPF, NEDD1, RETREG3, RPSA, SHOC2, MDN1, HEXB, MGME1, BRIP1, RICTOR, OPN3, DCPH1, COA5, NUP50, RNF130, ORC6, HNRNPDL, AGO3, NDUFAF2, PRH1, NCOR1, AGO2, GNB1, HEXIM2, CCDC6, DONSON, AUTS2, CACYBP, THOC7, WAPL, DDB1, SLC38A2, MTRFR, RPS15A, KLHL15, EFCAB7, UBTF, ATF1, GOLM1, GADD45B, OGT, NLN, SEMA3A, SEC11A, FBXW7, JMY, PHF6, CDK17, ARK2N, STRN3, RPS7, ATAD1, RPL15, FAF2, GTF2A2, COPS2, BRK1, COPA, WDFY4, DDX21, RPS23, FUS, CEBPZ, SRSF4, CERS6, STAG1, MCEE, BUD31, ABHD10, TMEM70, AASS, ATG16L1, PIK3R1, NUFIP2, ARL1, OIP5, OXCT1, PHGDH, DHX36, ASAP2, ZC3HC1, TCAF1, GTF2I, ITGB8, DDIT3, SMARCA2, SLC3A2, PTP4A2, MYL12A, NAA25, AMMECR1, LITAF, RPL17, FGFR1OP2, SDCBP, ALG2, EFR3A, VPS35, DYNC1LI1, TRMO, RTN4, EPRS1, LACTB2, ITPR2, TAMM41, CSTF1, SLC30A6, CEP63, HERC4, NRROS, BCOR, IDI1, OFD1, TRNT1, HINT1, BRCC3, STAT1, XPOT, RAP1A, ATP5MK, ZKSCAN3, FBXO38, WTAP, DDX42, SEC24B, RIGI, HS2ST1, RNF11, UBE2D3, SGK1, IRF1, ENC1, KLF6, ACTMAP, RWDD4, LRCH3, EIF2AK3, NUDT5, CYREN, USP12, VLDLR, TKFC, CREB3L4, DSCC1, PPP2R5E, OTUD6B, KPNA1, PHLPP1, NSD2, CCSAP, FUBP1, IRAK3, DNAJA2, CDKN3, ZNF217, RAB5IF, MAPRE2, RNF121, RAP1GDS1, ELOVL6, PARK7, WDHD1, SLC30A5, RNF146, EVI2B, PCNT, RAMAC, TXNRD2, TPD52, MAP4K5, TMED5, FXN, TRIM27, LARP4, LRRC27, HACD1, C11orf71, ACAP2, UHMK1, RPL3, CALR, AGBL3, RBM34, UBR1, EIF4E, CLEC2B, URB2, PSPH, PRP4K, RTN4IP1, NDUFA12, DCLRE1C, ADAM9, PIK3C3, RPL36AL, MARS2, ATF7, SLC71A1, CDC26, SUPT16H, SMC5, FBXW11, KRR1, DCP1A, MCM3AP, TM9SF4, RPL34, TRAPPC11, NCK2, PDAP1, PAK1IP1, DGKE, SLC43A3, TMEM138, ANP32B, PDCD11, ZFAND1, DOLK, ASPM, KLRC4, PIK3AP1, REPIN1, DYNLRB1, HDGF, NT5E, DHFR2, GNPAT, CSNK1A1, DDX24, NETO2, CNOT2, SPCS3, DCP2, AP2B1, CDCA7, CCNH, SKA2, HMX3, RIC1, AK3, ZWILCH, DERA, LONP1, CCT7, PDLIM1, CKLF, ANP32A, SLC43A2, TCP1, ANKRA2, NME1, DTX3L, EAF2, RBM5, SLC33A1, KLHL9, ROMO1, PDCD6IP, DMXL1, MACROH2A1, NBAS, VPS54, ZRANB3, CCDC97, NFS1, DCK, FYTTD1, TOGARAM1, XKR9, FAM91A1, LRBA, HNRNPA2B1, ZFAND5, CDC25A, APBB2, MATR3, WDR47, SLC35A3, IFNAR2, THUMPD2, PLEKHG3, RCC1, CDK1, DYNC1H1, ENKUR, HLA-DPA1, AFG2B, THAP4, PYM1, CTDSPL2, WDR37, UBE2N, CHD1L, TTC32, ST13, HMGN5, MSH3, SPIN4, RNF4, TNRC18, ABITRAM, RPS6KA3, B2M, RPL41, CSTF3, CCDC88A, SGTB, SEC31A, USP22, SEH1L, EMC3, MRPL47, CCDC138, BTG2, OGFOD1, PTBP3, PPM1K, EXOSC6, ATXN2, ZNF184, PPM1D, CHD7, PTGR3, CCDC14, FLVCR1, FIBP, CDK12, FBXO34, INTS13, CIP2A, ZNF670, THOC2, PTK2B, TMEM230, ACCS, INTS2, SREBF2, CHPT1, ZNF706, LONRF1, TLE4, USP24, NEMF, ELK3, LNX2, CNOT8, SMAP1, INTS8, DCAF10, AK2, COX7A2L, ALKBH5, ANGEL2, TEX10, ANKRD49, GOT2, CEP350, PRORP, PIK3R3, ARF6, YBX1, FRS2, ATR, SFMBT1, MRPL18, ATM, NGRN, ELOC, UHRF1, CNOT9, STAM2, ZFP36L2, UBE2B, TAF5L, PRR14L, PRPF38A, GMNN, CDC42EP3, INO80C, ERH, ZNF292, PSMA5, SGO2, MYO1B, PSMG2, ANO6, TTC14, ATP5F1B, TXNDC9, TMBIM6, CENPW, PLEKHF2, LUC7L3, NFKBIA, CCDC77, USP15, RCHY1, RAB30, SCFD2, GATC, CNDP2, POLDIP3, RNF139, VPS26A, RAD51, TESK1, FANCL, NEDD8, GANC, LRIF1, ST6GAL1, NCOA2, TRPM2, WASL, CSNK1G3, HEATR1, ASAH1, ACACA, PUDP, AMD1, AFG2A, ATP2C1, RFX7, RNF170, USP48, AP4S1, MED14, PPP2R3C, SET, U2SURP, DUT, CCNL1, VAPA, USPL1, RPS20, RTF1, IPO7, CANX, RAD17, WDR75, PREX1, SREK1IP1, KIF20A, OTULIN, DEK, EIF5B, XPO1, PCDHGC5, CENPA, IRS1, VPS9D1, CYB561A3, ILK, CBX3, YLPM1, MRPL19, ZNF276, TAB2, EEF1A1, BRCA2, SCAF4, NFYA, GTF2E2, TMEM248, DCAF13, TMEM59, ANKRD46, FBXO36, PPP1R15B, RPL37, RSPRY1, ZNF576, MTBP, TMED7, ADGRF3, TMEM65, DCTD, LCP2, EIF4G2, EPC1, ATG4B, POLK, H3-3A, CCDC174, NAF1, SMAD2, CCNT1, UBE4A, IWS1, RIMOC1, SRPK1, PSMD14, SLC20A1, FRAT2, YTHDC1, GSPT1, HELLS, GOLGA7, EP300, DUSP10, SYNCRIP, ID2, SC5D, CHD1, FAM135A, RNF34, SOX11, COX5A, PCLAF, GPHN, CEBPA, PTMA, DHX9, AFDN, PTPN6, PAXBP1, NUDT4, TGS1, CCT4, VIRMA, SRSF11, CSKMT, ARHGEF12, CPSF2, TP53I13, YBEY, DCUN1D5, CHEK1, SMAD4, METAP1, BROX, TRAF3, RTL10, ELOA, AURKA, PEX2, CDKN1A, RPL13A, CCDC90B, MRC2, BEND4, MED30, KLHL42, NUDT6, S100A10, LONP2, DEGS1, NUDT4B, ADD3, FAM133B, COP1, ADH5, MTMR10, DLGAP5, RDX, EVI2A, EMC7, SLC20A2, SNRPF, FBXO7, C6orf52, SDHA, KDM3B, CCNB2, PGM2, BZW1, HSF2, EPN1, POLD3, BUB1, BLOC1S4, SNRPB2, IDH1, RB1, DESI2, PSME3IP1, NOC3L, AZI2, GTF2B, KIAA1328, PRDM10, WRNIP1, IGF1R, ASH2L, NDE1, VPS36, TMPPE, NIF3L1, WAC, METTL9, ATPSCKMT, MMD, ZNF326, RRP8, MFSD8, EZR, ANKRD40, JRKL, GTPBP10, PFKFB3, FNBP1, CENPC, ARIH2, STAU2, CBX5, COX6C, IQCB1, CETN3, VDAC1, PLEKHO1, RUBCN, VPS13C, TTC13, MKRN2, ITGB5, MGAT4A, RC3H2, INPP5D, PARPBP, NME1-NME2, NT5C3A, H2BC9, RERE, WDR82, CRKL, DIMT1, RAPGEF1, MARK3, LPAR5, NIP7, TAF1A, MICOS10, NCK1, PNMA1, TPD52L2, SIKE1, HMGN4, SLC39A8, RBKS, CDKN2AIP, KIF20B, MINPP1, WHAMM, CFAP97, RNF115, STK17A, CSDE1, RPL36A, NUP37, NSMCE4A, RECK, SRSF2, RNF13, SEC61B, VAT1L, TRAM1, YWHAG, ERMARD, TOMM34, KIF5B, MCM10, UBE2W, CENPE, ZNF397, IER2, SLC30A9, ATL3, SAFB, CIITA, TSC22D2, SLIRP, TBPL1, ARHGAP25, ZMIZ1, CCDC127, LBR, SNRNP48, OSBPL11, LIMD1, BRD2, DPY19L4, SMARCC1, SPTLC2, ZC3H7B, COCH, SLC11A2, RNF135, ANPEP, PHB2, HIGD1A, RPS4X, OSBPL8, STAU1, UBE2L3, TOMM5, SPECC1L, SOS2, CPAP, SKA3, ING2, SCAF8, CNOT4, GNB1L, H2AC18, GAS1, GSTO1, OCIAD1, EIF1B, HSPA5, EIF2S2, TP53BP2, MANBA, MDFIC, NKIRAS2, SASS6, NDC80, RFWD3, ZNF639, CCNC, C15orf40, ERCC8, PI4K2B, PUS7, VRK1, USP4, SOD1, SLK, CLASP2, PIK3CG, ADAR, MRPS18B, LIMD2, VEZF1, CHSY1, POGZ, NOG, SKP1, MTHFD1, NARS2, ARL8B, PCNX1, WDR44, UBC, LIN9, UBE3A, EXO1, CCT6A, RPL31, SLC25A24, TYW5, VCL, NUP188, ISL2, HMGN2, PPA1, TTF2, NUP205, STAM, PIGL, INO80D, TPP2, TMEM68, THAP1, CCDC69, ZMYND8, AP3M1, DTWD1, GLUD1, TMEM131, YWHAZ, GSTCD, DNAJC25-GNG10, KATNAL1, DZIP3, COX20, H2AC19, ACTR3, USP25, N4BP2L1, PRPS1, GLA, BKGD, SLC31A1, BRD10, JAK1, RDH10, XRN2, TRIP12, CEP57, ABHD3, UBXN4, ZBTB1, TSEN15, CEP192, ELP5, USP3, ZBTB33, IFI27L1, BNIP2, TMSB4X, AGTPBP1, RIPK2, INTS12, SPART, TYMS, OXA1L, NDUFAF1, CENPV, TRIM8, ZNF800, TSPYL1, RNF145, JUNB, GJC1, RMND1, ZNF592, HSDL2, GMCL1, ROBO1, ZBTB2, TRIM13, SELENOT, BTAF1, MCUB, SETD1B, METAP2, MLLT10, CCDC85B, PKNOX1, TXNRD1, LRRC1, MTHFD2L, NGLY1, SATB1, TOB1, NDUFS1, SLC33A2, HSPA9, PHF19, HEXIM1, FAM53B, CYCS, FNBP1L, ZDHHC2, BACH1, MMUT, ZFP30, ERCC6L2, ANAPC13, R3HDM1, HLTF, MFAP1, CSNK1G1, KIFC1, CLK1, CDKN2A, KTI12, GMPR2, PDE3B, RNF2, SRSF3, GRPEL1, SETX, JADE1, TRAPPC2, ZNF655, CLNS1A, RPL21, STC2, WASHC4, MOB1A, SREK1, NPAT, GAB1, PSPC1, MTMR12, SRP14, AGPS, KIF18A, PRKAR1A, TNIP1, PPIL3, G3BP2, PCK2, DNAJC19, NSD3, SLC7A6, MED23, SNTB1, GOPC, DROSHA, ZNF83, KDM4C, CBX1, CREBZF, NCAPH, COQ10B, RSRC2, MACIR, SVIP, TRIM23, LEPR, NDUFS5, CCDC88C, H2BC12, PET117, TUT1, KBTBD2, SP3, SCO1, TRAPPC10, KLHL20, MCMBP, ZNF33B, EIF3A, GANAB, LEMD3, H2AX, TAF1D, ZNF92, ARV1, MRFAP1, INTS7, MED17, REV1, ZNF689, CPSF3, CEP78, CCDC82, POU2F1, CRTC3, UBE2Q2, CISD2, CELF1, TRIB2, CHD9, SRFBP1, ABL1, CCT8, CUL3, SPRED1, RBM6, ZNF280D, RNF111, PPP3CB, BCR, ZBTB25, NDUFV2, TMEM184C, TEX2, PRR4, TRMT11, COMT, MOCS3, TADA2A, PAFAH1B2, UBE2E3, CGAS, ZC3H4, BIRC6, TATDN1, BAG1, USP34, RGS2, CERT1, USP6NL, TM2D2, RPRD2, LARS1, KPNA5, CATSPERD, EED, SELENOH, RPS26, WDR74, MRRF, CPNE8, TMF1, IMMP1L, KCTD12, HOXA6, SELENOI, CLTA, IRGQ, PPM1L, SDE2, ANKRD33B, CCAR1, RTRAF, RBM25, DPYSL2, TSLIG3B, RNF7, RPL22, MPHOSPH10, ZNF487, RAB3GAP2, YAF2, CSGALNACT2, SLC25A36, MAT2A, DPY19L3, TTC9C, HNRNPH2, HERC1, MRPL50, MED12L, EMG1, IER5, EIF4ENIF1, FBXO15, ITFG1, ATL1, NAB1, G2E3, PTCH1, UBXN2A, EHBP1, CAPRIN1, UNC50, IARS1, TUT4, CLIC4, SEC22B, ATXN7, GAS2L3, EIF2A, NRF1, TAF4B, NKIRAS1, LIMA1, CDC42, IGFBP7, B3GALNT2, FSAF1, KLF12, DRG1, CKS2, MMP14, TMEM60, PTPN4, TMEM87A, METTL3, KLHL8, FSIP1, ZNF197, TRA2A, CNIH1, TASL, SH3BGRL, PSMD6, SINHCAF, SEC62, CALM2, PAIP1, CD47, DIAPH1, POLR3C, CLDND1, NFATC3, CMSS1, CTR9, ILKAP, POLR1D, PSMA6, LIAS, CDC123, PCNA, PAFAH1B1, PRR11, KTN1, MTAP, POMP, UBQLN1, ACTG1, SETD2, PPTC7, UBA2, HNRNPA1, MCM3, IGF2R, NOL7, ARSK, NOAZFP, RFXAP, OPA1, SNTB2, NECTIN3, VRK2, TPGS2, HDAC2, GRSF1, GORAB, TUBG1, PRELID3A, TOR1AIP1, ZNF622, XPNPEP3, RINT1, LDHA, ARF1, PRADC1, MAP2K1, DNAAF2, PTPN9, TSFM, TXN, ELP4, TRMT13, TRIAP1, EPS15, SOWAHD, ADIPOR2, TPBG, QKI, CWC27, RBM18, SGO1, RHOA, FILIP1L, LARP1B, HDLBP, TBL1XR1, MTCH2, SOCS4, CACNB4, AIDA, SPN, FOXO3, SERP1, TRIM59, COA1, SZRD1, EID1, PHKB, SFT2D1, BTF3, RBM14, IDH2, CACNA2D4, KNL1, SMIM15, HMGCS1, PRDX6, ABHD4, CDC73, CEP76, RPS6KB1, TBC1D4, VPS72, CEP120, WDR26, CDC5L, OGA, SFT2D3, ACAA2, DNAJC2, PIKFYVE, CAAP1, HARS2, S1PR4, SNX1, PHTF2, STARD4, TCF3, ANAPC5, ADGRA3, FKBP15, LRRC41, POFUT4, CHKA, RPLP1, KNTC1, C5orf22, KIF15, TTC21B, PIK3CD, MAP4K4, KLHL28, SHLD2, KRCC1, ARAP2, EEF1E1, GNAS, SCYL2, PARP9, ATXN7L3B, HNRNPA0, KDM2A, MBIP, TRAPPC13, KIF23, HNRNPA3, TGOLN2, KLHL11, KAT6A, LYSMD3, SAMHD1, ZC3H10, GFPT1, STK39, PLAA, DPM1, PTPN12, MRPL13, ZHX1, ZMYND11, RIOX2, ZSCAN31, LIN7C, WWP1, MED21, ACADM, RPL10, SUPT7L, LAMTOR5, ALKBH1, TM2D3, EXO5, ZNF747, ENOPH1, TCERG1, GPATCH8, RAB9A, DDX3X, ACAD11, FRYL, PPFIBP1, CRIPT, IFT74, TGFBR1, TLK1, CEP85, ELP1, NDUFB9, DOCK11, GSK3B, RAF1, TMBIM4, RTCA, GNAI1, ZNF714, DNAJB14, ANKRD17, SMIM19, RNF38, NT5C2, LTAP1, CLEC2D, YWHAQ, MCU, KCTD3, GBA1, NDUFAF7, HSD17B11, TSLIG2, FIP1L1, PHF10, SPATS2, CDCA4, RAB21, TOP2A, P4HA1, NR2C1, ARHGAP15, BMPR1A, SNX25, CMC4, CD99, BRWD1, SMAD1, CD58, CSE1L, APAF1, DCAKD, UBE2D2, XRN1, RPL23, MSH6, CRTAP, SACK1D, CCDC117, DNAJC25, TCEANC2, MARCKS, PDZD8, CRLF3, ELP2, RREB1, MAP3K5, MTRF1L, TNKS2, TMEM245, ABHD18, LMO2, TGIF2, SS18, RNF138, MED13, EIF4E2, TIMM21, LRP5, CALU, E2F2, YAE1, FJX1, NONO, PSAT1, GLG1, ZNF189, BUB3, ZBTB4, CCDC148, MMADHC, NDUFB5, UGCG, EIF4H, RHEB, TASOR, DNAJC9, COG8, PCBP1, FARSB, CYP51A1, NOP58, PPP1CC, AKAP13, CCNY, CTNNB1, IKBIP, STT3A, SLC16A1, CYTH1, ZFYVE16, UTP15, TBK1, RWDD1, BPTF, TAF9, NFAT5, TXNL1, ANKRD11, ARRDC3, SARAF, TRAF7, C12orf57, CDC40, CTDNEP1, BMPR2, NUSAP1, OXR1, NBN, SMC3, TES, POLR3E, PHC2, TASOR2, TIGD1, PNN, CDKAL1, UBQLN2, MAPK1, SUSD6, EIF4EBP2, HDAC1, PLAG1, MTIF2, DAGLB, DDIT4, FOSL2, TXLNG, SPIDR, BABAM2, SH3GLB1, FUT8, TCTA, BRD1, GPR63, RPL9, DOCK4, CDC37L1, NUDCD2, THUMPD3, GNL3, RAB12, ZNF770, RFX3, GLB1, DTL, SIK2, BBIP1, CBLB, KLF3, IDE, PKP4, SEC24A, ERLIN1, MRPL57, PAWR, CD2AP, MLEC, GPR176, PCDHGA12, C15orf61, MAGOHB, PLK4, THNSL1, SAFB2, DIPK2A, RBMX, PRMT6, TTL, DSE, WDR1, TBCC, ATAD5, NUDT21, DIABLO, ZNF302, NDUFB1, AP1AR, HMGXB4, PPP1R21, PIEZO1, P2RY8, SMARCA5, RPL10A, LRP6, EIF3J, PPP1R10, KIF2C, STRAP, WDPCP, UBAP2L, RPAP2, MTCP1, PKN2, ORC3, MTERF4, QRSL1, PKM, DPH5, YME1L1, SETD7, NFE2L2, SUV39H2, MAP4K3, ELF2, IL7R, RIPOR2, CD96, DYNLT2, ZBED11, EPB41, ZCCHC2, CEP250, DCAF7, CNTLN, TOMM20, ROCK1, CSPP1, ACTR10, HMGA2, TRABD, ORC2, CENPU, ELK4, ECPAS, FBXL17, CLIP1, CYP4V2, ARHGAP17, RAB27A, PUS10, ZC3H15, UQCC3, EPB41L2, DDX1, STK4, MSANTD2, SPPL2A, KIAA1143, CALM1, PPID, LEPROT, VHL, SLC2A3, ITGB3BP, ZKSCAN4, SETD4, H2BC5, ODC1, KDM5A, PM20D2, UBE2K, HASPIN, ABI1, IMP3, AZIN1, LTV1, DCUN1D1, FNIP1, ADAT2, GOLGA4, MRPL33, SSR3, GINS1, MED28, BCL2L11
Column: mmc1.xls-RS411_SEM_common_AF4_MLLN_K79Me-SEM_only_n_1999
Caption: (Figures 1B–1D). We identified 603 gene targets that met all three criteria (Figure 1D; **Table S1**)  Table S1. MLL-AF4 ChIP-Seq Target Genes in RS4;11 and SEM Cells, Related to Figure 1

Paper: PMC3607232 (part 4 of 8)
